Source: Rummagene, which extracts columns of genes from supplementary tables. Genes are given as human symbols even where the study used another organism, and not in the table's order.

Genes (21): FBL, SERPINB6, GZMK, IDO1, C3, THEMIS2, S100A8, PREX1, STX11, HK3, CP, CD79B, RPS18, RPS12, SERPINA1, GZMH, S100A4, RPS6, ARL6IP5, SOD2, CXCL13
Column: 41598_2018_Article_37273.nxml--Gene_name
Caption: considering only the significantly differentially expressed proteins between the two groups of patients, only **2**  Sub-list of 22 differentially abundant transcripts/proteins pairs at both transcriptomics and proteomics levelslog2FC (R vs S)S (n = 12)CXCL13IDO1GZMHTHEMIS2GZMKC3HK3SOD2S100A8S100A4ARL6IP5FBLRPS18RPS6RPS12SERPINA1SERPINB6PREX1CPCD97CD79BSTX11

Paper: PMC6351558
